Paper: PMC11061611 (part 1 of 10)
Source: Rummagene, which extracts columns of genes from supplementary tables. Genes are given as human symbols even where the study used another organism, and not in the table's order.

Column: cd-23-0857_table_s4_suppst4.xlsx-B_B-pB1_B_unique
Genes (92): ARHGAP29 CRISPLD2 C1QTNF2 EHD2 NEURL1B RGS5 ADGRA2 KAZN POU3F2 PKDCC ADCY6 CHST3 KITLG TMEM204 IGFBP7 TNS1 COL5A3 TBX2 ECRG4 HRCT1 ITGA7 MYL9 MAP1B MYLK PDE9A RARB ACTA2 DLC1 FRZB LAMA4 ACVRL1 CAMK2N1 RERG SLIT3 TAGLN GUCY1A1 NID1 IGLL1 TANC1 FILIP1 GPX3 AKR1E2 SOD3 PCK1 SNCG LRRC32 COL14A1 TWIST2 BGN ADIRF PGF LIPH THY1 CSRP2 P2RX3 NMUR1 CD36 FABP4 LURAP1L COX4I2 C1QTNF1 EPHA7 CAVIN3 TMOD1 NR2F2 GJA4 DOCK1 EFS ADGRD1 GULP1 PRSS23 COXFA4L2 NRIP2 KCNE4 FOXF2 HIGD1B FRMD3 CAVIN1 CALD1 PDGFA C11orf96 NFASC LRRC4B CDH11 PDGFRB CDHR3 WFDC1 EPHA3 EDNRA TPM1 CYGB GPT

Column: cd-23-0857_table_s4_suppst4.xlsx-B_B-pB2_B_shared_ISG_MHCII
Genes (99): PLD4 TUBA1A IFITM2 ARHGAP17 SLC2A3 PPP1R18 INPP5D TAMALIN LTB LRRFIP1 LYSMD2 RASGRP2 CD19 FCMR TGIF1 VPREB3 CXCR4 MYH9 CD83 PTPRC TSPAN33 SCIMP PAX5 TRAF4 MS4A1 MAP4K4 SPIB TRIM22 RIPOR2 WDFY4 IFI30 FCER2 RBM38 LYN NFKBID PIKFYVE B4GALT1 RILPL2 BCL2A1 ARRDC2 LAPTM5 CIITA LDLRAD4 CD72 LCP1 RASSF2 TGFBR2 HLA-DPB1 CD22 HLA-DQB1 LY86 BTG1 CYB561A3 IRF8 SESN3 HLA-DMB CD52 CD74 HLA-DMA SELL CCR7 HLA-DQA2 CD82 PIK3AP1 HLA-DPA1 CD37 SYNGR2 LAT2 HLA-DRA HLA-DRB1 LBH RUBCNL CYBB RHOG NAPSA REL SNX2 CR2 YWHAZ CD24 CXCR5 AFF3 HLA-DRB5 TMSB4X CCR6 HLA-DQA1 CD40 PLEKHG1 MTPN SMIM14 BANK1 PARP15 ARHGAP24 SNX9 PLAC8 SWAP70 COTL1 LIMD2 STAT6

Column: cd-23-0857_table_s4_suppst4.xlsx-B_B-pB3_B_unique
Genes (85): MUC16 HBD RAP1GAP BLVRB KLF1 MUC17 ALAS2 LGALS3 SLC6A19 ABCG2 ZNF784 SLC14A1 HK1 MIMS2 RNF10 SNCA BCAM FKBP8 CDC34 BNIP3L TBC1D22B SLC25A37 ARG1 GLUL HBB GYPC RGS10 SLC4A1 GABARAPL2 NPL TRIM58 MAP2K3 GLRX5 SACK1A ANK1 NCOA4 SLC25A39 SLC40A1 BCL2L1 FBXO7 GPR146 ZNF280D AHSP IGF2BP2 EPB42 RHAG MKRN1 UGGT2 BPGM PHOSPHO1 MXI1 ANKRD9 FECH CA1 ADIPOR1 PMEL HBA2 YBX3 EIF2AK1 R3HDM4 TESC LIPT2 GMPR MFSD2B HBQ1 STMP1 OSBP2 STRADB MYL4 DMTN ACSL6 DCAF12 CA2 C9orf78 NFIX CAT HBA1 SELENBP1 MPP1 RBM38 TAL1 HBM KLC3 NINL CARNS1

Column: cd-23-0857_table_s4_suppst4.xlsx-B_B-pB4_B_shared_plasma_cell
Genes (98): ATP5PF LY96 FKBP11 FNDC3B ATP5F1E CHID1 PRDX4 LMAN2 SMPDL3B SEL1L3 HLA-C TYMP TMEM258 TMBIM6 BSCL2 GUK1 DERL1 XBP1 CCND2 OSTC ELOB TMED10 CD38 GSTP1 COPE MZB1 SEC11C TECR PSME2 ALG5 DAD1 SDF2L1 TMEM208 SIL1 IFNAR2 PIM2 SPCS2 FCRL5 DERL3 ITM2C SSR3 SSR4 UQCR11 ALG3 ATP6V0B HSP90B1 PSAP AKR1A1 ICAM2 RPN2 PECAM1 SEC61G HERPUD1 PLPP5 CALU RABAC1 NDUFA11 TMEM59 ARSA GRN SPCS3 TXNDC15 LMAN1 TXNDC11 NCLN P4HB SRM NDUFB7 SEL1L FUCA2 KDELR2 OST4 PLD3 VOPP1 SELENOS COX7A2 GLRX HM13 PRDX2 NDUFB11 MIF ELL2 PPIB GAS6 CADM1 UQCRQ B2M SEC13 COXFA4 PHPT1 RNASEK SERF2 CYBA SEC61A1 PRDX1 ERGIC3 ERLEC1 VKORC1

Column: cd-23-0857_table_s4_suppst4.xlsx-B_B-contaminant
Genes (88): CCL5 SLA2 TMIGD2 GPR171 MATK THEMIS IL32 PDCD1 HMGB2 ZYX GRAP2 EOMES PFN1 ICOS XCL2 GZMB GZMM TNFSF14 CD2 SCUBE1 KLRD1 SH3BGRL3 CD8B IL26 PRF1 INPP4B GZMK BCL11B ITK UBE2C VCAM1 AUTS2 GZMA CD5 NKG7 CRTAM LCP2 ADAP1 CXCR1 GNLY AOAH CD3D JAKMIP2 FYB1 SIRPG AMZ1 GIMAP7 CD7 ZNF683 JAML CPA5 GZMH H2AC13 CHN1 CTLA4 CST7 DTHD1 LAT SH2D1A PARD6G LCK FYN COTL1 CD244 GIMAP5 NCR1 TRAT1 CD3G FSD1 CORO1A CD8A ZAP70 PRKCH PPP2R2B CD3E RGL4 PSTPIP1 S100A4 CD96 RADIL GIMAP4 CXCR6 CD8B2 IL9R METRNL TIGIT CD247 SH2D2A

Column: cd-23-0857_table_s4_suppst4.xlsx-B_B-pB6_B_unique
Genes (75): ADAMTS8 MLXIPL ZNF503 MGAT4C TMTC1 CCL11 ANGPTL4 CYP1B1 RIMBP2 DNAAF3 RARRES2 NEGR1 NCKAP5 NR2F1 DNAH5 TCF21 TRPA1 UNC80 CXCL1 RTN1 ADAMTS5 CCL2 TENT5B EFEMP1 MCOLN3 PODN GAD1 STK32A TIMP3 FBLN1 RIMS2 KCNIP3 CCN1 PRMT8 ZNF521 RGS7BP DNM1 HOXD9 ROR2 SDC3 PLOD2 ADH1B FGFR2 SH3PXD2B IGSF23 ADAMTS1 SYT7 CFH KIAA1755 HTRA3 OR8G1 STMN2 CDO1 PDZRN3 POTEI ADGRL2 MEIS3 SRRM4 ESYT3 GHR APOD EDIL3 GALNT16 KCNE5 PEX5L ITGA11 ARMH4 ERFE NOVA1 SCGN THBS1 SERPINA10 SPARCL1 FGF14 TMEM95

Column: cd-23-0857_table_s4_suppst4.xlsx-B_B-pB7_B_shared_proliferation
Genes (100): SPC25 ATAD2 KIFC1 CFL1 H1-4 POC1A CDC45 CDCA3 SKA1 H1-5 DHFR H4C3 SHCBP1 CENPA PCLAF TROAP RAD51 CENPW SNRPG H2AZ2 TACC3 UBE2C DTL RANBP1 TYMS CDC25A MND1 NCAPH FOXM1 CDT1 FABP5 YBX1 PCNA TMPO NUSAP1 LMNB1 MCM4 DUT SLC43A3 BIRC5 SPAG5 CLSPN PTMA PHF19 TOP2A SMC4 CENPU ASF1B HMGN2 CENPK CDC6 CENPM PKMYT1 MCM7 TUBB C12orf75 ATP5MC3 CCNA2 MAD2L1 HASPIN PPIA PFN1 H3C2 ZWINT MYBL2 NUF2 FBXO5 TPX2 GMNN CEP55 MKI67 RRM2 NCAPG ENO1 AURKB MCM10 CDCA5 BUB1 GINS2 MCM3 TUBA1B RAN CDK1 HMGB2 PTTG1 H3C3 ESCO2 HMGB3 GTSE1 UBE2T SLC25A5 GAPDH HMGB1 H2AZ1 TK1 FEN1 ASPM STMN1 DIAPH3 KNL1

Column: cd-23-0857_table_s4_suppst4.xlsx-B_B-pB8_B_shared_NFkB
Genes (96): TIMP1 SERP1 RPL18 TGFB1 PDE4B CDKN1A SERTAD1 DNAJB1 RACK1 RPS14 SPINK2 EIF1 UBE2S H2AX EEF1A1 ATF3 UBC NR4A1 ZFP36 ACTG1 EGR1 JUN FOS RPL3 RPL10 BRD2 ZBTB38 TXNDC5 DDX5 HOMER3 SPCS1 EZR ODC1 NACA CIRBP CDK2AP2 SMOC1 EEF1D RGCC DUSP1 TPT1 RPL13 RPS9 COMMD3 TNFRSF17 RPL24 GNG7 EEF1B2 JUND RPL8 CITED2 DDIT4 LIME1 PPP1R10 H3-3B EEF2 SMDT1 NOP53 MCL1 CD79A DUSP5 RPL14 SRGN UBE2J1 RPLP1 LMNA AQP3 SLAMF7 KLF2 RPL36AL TNFRSF18 FAU TUBB4B JCHAIN TNFRSF4 PABPC4 CSRNP1 PPP1R15A NFKBIA VIM EIF4A3 SLC25A6 IER2 GADD45B UBB TAGLN2 RPL5 ANKRD28 TSC22D3 KRTCAP2 JUNB RPS5 FOSB AHNAK PNP PPDPF

Column: cd-23-0857_table_s4_suppst4.xlsx-B_B-pB9_B_shared
Genes (72): DTX1 ST8SIA5 BPTF SUGCT LCP1 ELL3 ECEL1 AFF2 DMXL2 SLC25A27 PARP1 FNDC1 C14orf132 POLD4 CD22 LHFPL2 CAMK1 MYBL1 BACH2 MAML3 RFTN1 IRAG2 MEF2B GCNT2 GGA2 SERPINA9 HMGN1 SWAP70 KANK2 OGG1 CDCA7 FAM170B MME BMP7 PIK3AP1 SORL1 ALOX5AP SPI1 BCAS4 RGS13 GALNT14 RAPGEF5 LMO2 ZNF732 MYO1E NEIL1 CD79B DEK TBC1D4 TCL1A CHD3 CXCR5 DNMT1 SERP2 MARCKSL1 BCL11A NEUROG2 SYBU STAC3 GDPD5 FGD6 BCL7A ACY3 MAP4K4 GCHFR LPP RMI2 PAG1 BIK DNAI3 GLRA2 SLC16A2

Column: cd-23-0857_table_s4_suppst4.xlsx-B_F1-contaminant
Genes (72): CD7 RTKN2 PRKCH CAVIN3 LAYN TMEM204 FDXR GIMAP1 ITK MAF CD2 NRIP3 OTP ARRB1 CCR4 STC1 LCK FOXB1 SH2D2A LAIR2 HACD1 BATF FBLN7 FRMD4B EDARADD IL1R1 CD28 INPP4B KLRB1 FYB1 GNA15 CXCR6 HNRNPLL CD6 CD3E ZAP70 GPR68 SIRPG UBASH3A FOXP3 PRAC1 PHLDA3 GIMAP4 GIMAP5 GATA3 CPA5 GIMAP7 GPR27 CD3G CD3D TRAT1 TIGIT LRRN3 LAT ICOS STING1 CD247 DUSP16 CD40LG S100A4 CD4 CTLA4 GIMAP6 GZMM ANKS1B CST7 ZAN IL32 TNFRSF25 SH2D1A GRAMD1B THEMIS

Column: cd-23-0857_table_s4_suppst4.xlsx-B_F1-pB2_FU1_shared
Genes (99): RPLP1 MEI1 TMEM258 CYBA TRIB1 SELENOS SPCS2 HSP90B1 FTL CRELD2 RPN1 MGST3 RPL3 ARF4 UBC CUTA RABAC1 SSR3 SELENOM CDK2AP2 COMMD3 PDIA6 PABPC4 TXNDC5 SEC61B CD63 TNFRSF17 OST4 UBE2J1 TMED10 DNAJC1 RPLP0 ARMCX3 TMEM59 HERPUD1 PRDX4 SEC61G SSR2 DUSP5 DDIT4 HSP90AA1 RPL36AL SEC11C DNAJC3 MCL1 B2M CHPF FKBP11 NPC2 TIMP1 TPT1 EEF1D PLPP5 SLAMF7 MANF ICAM2 EIF1 VIM SPCS1 HSPA1B LMAN2 CALR SERP1 HM13 TSC22D3 JUND TMEM205 TENT5C NUCB2 SPAG4 PDIA3 HSPA1A KDELR1 SRPRB ITM2C HLA-C LMNA ERGIC3 ZFP36 SLC3A2 SSR4 SELENOK DNAJB9 JCHAIN SDF2L1 GLA PDE4B DPP7 PDIA4 TRAM1 EZR PSAP SRGN RPL10 DERL3 SLC25A6 RGCC KRTCAP2 TNFRSF18

Column: cd-23-0857_table_s4_suppst4.xlsx-B_F1-pB3_FU1_shared
Genes (100): CHCHD2 CDC6 SNRPB LDHB FABP5 MCM7 SLC25A5 ATP5MC3 TMEM106C MYBL2 ASF1B CDT1 MCM4 CYC1 SUB1 PSME2 UQCRH RRM1 E2F8 SPC25 SNRPG FOXM1 ACOT7 GMNN TUBB DHFR ZWINT PKM HELLS PSMB3 PAICS PHF19 SLC43A3 C1QBP HMGA1 PTMA ATAD2 CHAF1A H2AZ1 SSRP1 FEN1 CDC25A ESCO2 DIAPH3 MELK PA2G4 DTL RAN PCLAF CENPU RPS17 SKA3 RPA3 TFDP1 TUBG1 NPM1 PGAM1 GGH CENPM FBXO5 CDCA5 TUBA1B NCAPH TK1 DUT PCNA UHRF1 SMC2 COX8A EIF4A1 CENPW MCM3 SIVA1 HMGB1 TCF19 NDUFV2 RANBP1 ENO1 GINS2 CLSPN RRM2 SHCBP1 EXO1 LDHA TPI1 MCM5 CDC45 YBX1 PPIA GAPDH PSMB2 TYMS MAD2L1 PKMYT1 ALYREF H2AZ2 NUDT1 RFC4 MCM10 LRR1

Column: cd-23-0857_table_s4_suppst4.xlsx-B_F1-pB4_FU1_unique
Genes (81): NUTM2D SOD2 IL1R1 MGST1 FPR1 S100A9 OVOL3 ETS2 NLRP3 SDS CST3 CEBPD OTOF SHTN1 MYO10 S100A12 MNT FCER1G SEC14L2 TMEM176A MS4A6A ARRDC4 IFITM3 TGFBI CFP CD14 CD300E PLXDC2 CLEC7A IFI27 GMPR RNASE2 IL1B DYSF IFITM2 CTSL TLR4 S100A8 CD276 AIF1 CASS4 UPK3A LILRB2 ICAM5 PAPLN IRX5 FRMD4B PPIF FOLR3 CLEC12A RETN MAFB ZFHX3 LONRF3 SIGLEC12 SLC24A4 FCN1 CPVL CD36 IGF2BP2 TNFSF14 LGALS2 CD300LB PLEKHS1 BRI3 SERPINA1 MMP14 PILRA CFD TYROBP LILRA5 LYZ CD302 SIGLEC1 IGSF6 PMP22 AOAH CRACDL CDC42EP2 DOCK5 C5AR1

Column: cd-23-0857_table_s4_suppst4.xlsx-B_F1-pB5_FU1_unique
Genes (65): IL33R BCL2L14 FBXW7 ARRB1 ST8SIA6 RAB27B TPSD1 ZNF521 MS4A2 POU6F2 SOCS6 PSTPIP2 GNAQ ARHGEF40 IQSEC3 ZNF462 DNAH12 VWA5A DLC1 EVPL IGFALS TPSB2 TIMP3 SPDYE1 MAOB DOCK3 PPM1H SHE SPATA12 C3AR1 ERMN ZNF114 RAB32 APOC1 APOE KIT LRMDA BST1 PROCR NIBAN2 CATSPER1 PDLIM4 CACNA2D2 PROS1 AMHR2 GATA2 ZNF704 NECTIN3 TMEM221 UNC5B SIGLEC6 TNS1 TGFB3 NDRG2 UPK3BL1 CPA3 NT5C1B GATA1 AMOTL1 SLC18A2 TPSAB1 LPCAT2 KREMEN1 VWA5B1 HPGDS

Column: cd-23-0857_table_s4_suppst4.xlsx-B_F1-pB6_FU1_unique
Genes (79): TACC2 ANO7 LGALS4 SYT8 MMP28 CHST5 KRT19 MUC5AC HSD17B2 SPEGNB ADGRG6 EFNA2 MOGAT3 MALL S100P C6orf132 BCAR1 CDC42EP5 TBX3 GCNT3 C19orf33 ATP2C2 GATA4 TFPI EPB41L4B ESRP1 MARVELD3 B3GALT5 PHGR1 NR2F2 LIF CKMT1B CLDN7 GAS2L2 SLC25A48 PLA2G10 CCL15 CDHR5 ACOT11 RNF128 AKR7A3 HYAL1 TFF3 CEACAM6 MUC1 ANKFN1 FGFR3 SULT1C3 KIF12 NPAS2 EPN3 REG4 ABCC3 TMPRSS15 PLEKHG6 ERN2 PLEK2 MS4A8 FLVCR2 FAM110C NHERF4 HOXA13 BTNL3 AKR1C3 GLDN TFF1 MTMR11 C6orf141 MUC3A TSPAN1 CAPN8 NOXO1 KRT8 SACK1F HEPH IGSF9 TM4SF20 RNF152 MLPH

Column: cd-23-0857_table_s4_suppst4.xlsx-B_F1-pB7_FU1_unique
Genes (84): CSTA C16orf89 TMEM119 ARNT2 C1QTNF1 RAD51 SERPINA3 COLEC12 FDCSP PCSK5 RHBDL3 IGFBP7 CLU AARD TMEM150C SPOCK1 NDN MCM4 SPNS3 SEMA5A KEL CCN1 NPB WLS ABLIM3 BAIAP2L1 ANO5 IGFBP5 TOM1L1 CCL21 SMAD9 TRIM9 C1S PTGDS CXCL13 PDE8B TMEM176A RARRES2 KLF1 SUSD4 CKB CDC42EP4 FBN2 CALD1 CCDC149 DBNDD1 AKAP5 IFTAP FEZ1 RAB13 FSTL1 GGT5 DPYSL3 MATN2 COL6A1 GNG12 TREML1 VWA1 FCAMR RYR1 MAOB NPTX2 VTN ARHGAP10 S100A1 TSPAN11 UHRF1 UPK3A LTF LPAR1 RAI2 SHTN1 PADI2 CAPN6 SPARC UNG SERPINF1 TDRP ITGA2 CYP1B1 OR2I1 CXCL14 PRELP IGFBP3

Column: cd-23-0857_table_s4_suppst4.xlsx-B_F1-pB8_FU1_shared_ISG_MHCII
Genes (100): GBP4 CD74 CMTM6 PLSCR1 SPIB ARPC1B PEA15 HLA-DRB5 ACP5 IFIT3 GBP1 HLA-DMA RAC2 PARP15 EBI3 MTPN PLEKHO1 SYNGR2 CD86 HLA-DQA1 PPP1R16B HLA-DPA1 ITGAX RHOG IFIT1 TRIM22 NFKBID PIKFYVE CD19 MS4A1 RFTN1 CCR7 HLA-DPB1 CD80 ARL6IP5 EVL SEMA7A IFITM2 CD37 CD40 TPM3 PSMB9 HLA-DRA BANK1 GPSM3 HAPLN3 EPSTI1 LAPTM5 REL CCL22 IFITM1 TSPAN33 CD53 IFI30 RAB31 SP100 TRAF4 PTPRC GBP5 CD83 TAP1 HLA-DQB1 VASP BCL2A1 SH3BGRL3 LRRFIP1 CAPG RASSF2 COTL1 ZNF267 TMSB10 MYL12A MOB1A TMSB4X LYN SELL HLA-DRB1 ACTB GBP2 SP110 FCRL4 CD82 NAPSA IFIT2 LITAF CHD1 YWHAZ LTB BATF LCP1 CD52 FLNA MYH9 PARP14 DTX3L MSN MYL12B RUNX3 IFI44L PTPN6

Column: cd-23-0857_table_s4_suppst4.xlsx-B_F1-pB9_FU1_shared_plasma_cell
Genes (96): PSME2 CCDC88A VSIR SPCS3 ALG3 SDC1 XBP1 SERPINI1 PRDX2 TENT5C MBTPS1 TOR3A MGAT1 CIBAR2 LAP3 CPEB4 BHLHA15 ERLEC1 MRPS24 IL10RA PTP4A3 CCND2 KDELR2 PRDM1 FCRL5 CADM1 DHRS9 PLD3 TMEM238 HDLBP PRDX4 LMAN1 LTC4S WIPI1 IFI6 SRM ST6GAL1 KDELR1 MZB1 TMED2 MAGED1 GLRX SSR3 VOPP1 TXNDC15 ZNF706 ELL2 TYMP CSRP1 TMBIM6 LILRB4 DNAAF1 FNDC3B MSL3 CHID1 CYBA ERGIC3 CLPTM1L SEC24A PSAP GAS6 CD38 COPE AKR1A1 TECR RABAC1 TAPBPL MTDH PIM2 TPST2 SEC61A1 SEL1L CYTIP GRN PIK3CG TXNDC11 RPN2 TMED10 ALG5 SMPDL3B P4HB HM13 FKBP11 CAV1 ARSA CALU FUCA2 CASP10 MBNL2 IFI35 IRF7 KCNN3 PECAM1 EIF2AK3 CHST2 DERL1

Column: cd-23-0857_table_s4_suppst4.xlsx-B_F1-pB10_FU1_FU2_histones
Genes (72): E2F2 SYNE2 PAGE5 TCL1A H2BC11 H2BC3 SUGCT PALLD PSRC1 H3C4 HMGB2 DRC10 ERI2 GRIN2C FOXM1 ADAM23 MKI67 H2AC21 KCTD3 H2AC8 H2AC4 H1-3 H2AC16 H3C11 H3C2 H2AC17 RNF180 PGBD5 CCDC74A KNL1 RIMKLB BMP7 H4C3 AICDA ZNF385B TACC3 RRM2B H3C3 TRIM2 KANK2 H3C12 H1-5 PRR15 H4C6 H1-2 H4C4 DTX1 ARTN H3C10 H1-4 GFRA3 H3C7 H2AC6 ESPL1 H2BC9 CCDC171 ANKRD30BL H2BC13 H2BC18 SUSD3 H2BC17 H2BC14 H2AC20 SMAD9 H2AC14 ASRGL1 H3C8 KIFC1 EME1 RTKN2 NDN H1-1

Column: cd-23-0857_table_s4_suppst4.xlsx-B_F1-pB11_FU1_shated_proliferation
Genes (89): KIF4A MB HMMR SPAG5 NEURL1B TICRR TOP2A JPT1 HMGB3 GNAO1 NUF2 ALOX15 CDCA3 ASPM KPNA2 POC1A ORC6 KIFC1 CFAP299 DEPDC1B KIF23 ANLN SYT17 REEP4 KIF20B CCNB1 PRC1 TROAP AURKA GTSE1 TTK SHROOM2 CIT CCNF NCAPD2 CDK1 DLGAP5 PTTG1 TWIST1 PBK CCNA2 UBE2C SGO2 KIF11 BIRC5 GPSM2 KIF20A CKS2 PRR11 INCENP TPX2 RUMY2 PIMREG KIF14 ARL6IP1 CKS1B ADAM23 CENPF PSRC1 NMU CKAP5 CENPE NEK2 CDCA2 AICDA KNSTRN CEP55 ARHGAP11A MKI67 AURKB TUBA1C RACGAP1 CKAP2L BUB1 CTNNA3 FGFR1 CDKN3 KIF2C NCAPG PLK1 HJURP ARHGEF39 CCNB2 SNCG DEPDC1 CDC20 ECT2 CDCA8 CENPA

Column: cd-23-0857_table_s4_suppst4.xlsx-B_F1-pB12_FU1_shared_NFkB
Genes (79): INTS6 FOS RDH10 HBEGF CRISPLD2 OR2B2 CCM2L NFKBIA MATN3 GADD45G SGK1 SERTAD1 GDF15 GEM TNF FN1 H2AC25 ATP1B2 DUSP1 CDKN1C UBB DNAJA4 NRARP EGR1 KLF2 ZC3H12A BTG2 PPP1R15A DUSP2 SLC17A4 PRODH2 MYCL ABTB2 IER2 SNAI1 HEXIM1 IER3 HSPA1L CSKMT CITED2 IER5L CALCRL ADM H2AX NXF1 ADRB2 UBE2S ATF3 DLL4 HSPB1 MAFA JUN INHBC RSRP1 RND1 RASD1 THBD JUNB H2AC8 PEG3 H2AC19 ZFAND2A DNAJB1 DNAJB4 IER5 FOSB GADD45B POU3F1 ARK2C ARL4D TUBB4B BAG3 NFKBIZ PLK2 HSPA2 ID2 VASN MYLIP HCAR1

Column: cd-23-0857_table_s4_suppst4.xlsx-B_F1-pB13_FU1_shared
Genes (93): LIMD2 ST8SIA5 CCNG2 LHFPL6 GLUL BRI3BP AFF2 METAP2 DCAF12 FHL2 ZYX SCARB1 AICDA CFAP20DC DTX1 UCHL1 BACH2 IRAG2 HES6 TBC1D4 STMN1 CAMK1 ELL3 LPP TK1 MAP2 PCLAF SYNE2 UCP2 POLD4 BRIP1 RAPH1 GMDS PRDX6 MYO1E LCK DUT DCK LCP1 BAIAP2L1 CAMK2B MOB1B RGS13 BIK PRKAR2B SUGCT SSBP2 SWAP70 MME FAM76B MND1 CCND3 NRGN FAM111B SERPINA9 PRPSAP2 PSIP1 RGS9 HMGN1 MYBL1 CDCA7 PARP1 MTA3 RAPGEF5 FGD6 IL40 CPM DEK SERP2 FNDC1 HMGB2 DNMT1 NEIL1 TCL1A TUBB3 STAG3 MARCKSL1 LTBP1 FHOD3 HMGB1 TUBB2B DHFR NCKAP5 GCHFR BCAT1 MEF2B SYTL2 BCL7A CENPU MACROH2A1 HMGN2 SPRED2 ACY3

Column: cd-23-0857_table_s4_suppst4.xlsx-B_F1-contaminant_1
Genes (80): KLRC4 CD247 IL32 EFCAB8 PRKCH KIR2DL4 GRAP2 SH2D1B KLRC3 WSB2 NCR1 CXCR6 CD3E TNFRSF9 SARDH KLRD1 TMIGD2 ITK SIRPG ITGA1 KLRK1 TNFRSF1A KIR3DL3 REXO5 BCL11B LAPTM4B NDC80 SLC16A8 PRC1 MUC4 CTLA4 GZMA NINL TSPAN15 KLRC2 POLE ESPL1 H2BC26 TMEM237 DFFB CD7 HENMT1 ABCA3 PEX11G XCL2 PERP SSBP4 SCD5 APOC2 ID2 POPDC2 POU5F2 IL2RB GPAT3 ACOT7 TNFSF14 DAPK2 JAML ABI3 PLXDC1 UBASH3A MAPT KIF5C ACOT4 SLA2 SCCPDH NKG7 BIRC5 ST3GAL4 MYO7A PRF1 TYMS TM6SF1 AHRR CCL5 LAYN LRRN3 COTL1 KLRB1 FSD1

Column: cd-23-0857_table_s4_suppst4.xlsx-B_F1-contaminant_2
Genes (62): CEP112 PRKCH BFSP1 SAMD3 ITGA1 FASLG KLRD1 CD8B JAML GZMK SH2D1A CD3G ANXA1 CALHM3 SH2D2A HMGB3 SCUBE1 COL4A6 PARD6G EOMES BCL11B TERT CPNE7 NKG7 GZMH VCAM1 CD3E GIMAP1 TRAT1 DYNC2H1 CST7 GYG1 CD3D GZMA ITK IL32 FRMD4B PTCH2 CD7 KLRC4 PRRX1 LDB3 PRF1 TNIP3 RGS18 TSPAN15 GZMM F2R CCL5 CD160 CD5 AOAH FYB1 IDH2 GIMAP7 GIMAP4 CD8A NEBL GATA3 LILRB4 LDLR PRR33

Column: cd-23-0857_table_s4_suppst4.xlsx-B_F2-pB1_FU2_shared_plasma_cell
Genes (79): IFIT1 CPNE5 PRDM1 MT2A CAV1 CSNK1E LILRB4 GLRX LAP3 DNAAF1 SPP1 KCNN3 STBD1 KCNK6 SEC24A IFITM1 CIBAR2 APOL6 ISG15 P2RY6 HSPB2 MX1 PTP4A3 PRDX4 IFI35 CD38 GAS6 CCND2 DERL1 SERPINI1 USP18 MT1X ITPR2 SEL1L CALU FCGR2B ST6GAL1 CADM1 MT1G ADM TENT5C DHRS9 XBP1 LMAN1 TYMP IRF7 FNDC3B MAN1A1 TCEAL7 RSAD2 PECAM1 SOX5 CLEC7A LY6E ZBP1 SEL1L3 CCDC88A MT1E BLVRB DPPA3 TMED2 CDK6 WNT5A TCIRG1 RNF213 BTG2 ATP7B CPEB4 ERLEC1 IFI6 GLG1 AP3D1 SMPDL3B CSRP1 ZNF706 LTC4S CCR2 BCL2L1 CHST2

Column: cd-23-0857_table_s4_suppst4.xlsx-B_F2-pB2_FU2_shared
Genes (100): CARHSP1 CDC25A DTL RAD51 CHAF1B RRM2 MCM7 TYMS RPA3 DMC1 PTMA HELLS MND1 DSCC1 GINS2 HNRNPF CLSPN ZWINT CENPU RANBP1 MYH10 TK1 E2F2 GCHFR ASF1B ACAT2 FEN1 CDC45 UHRF1 MCM10 CCNE2 PCLAF HMGB1 SLBP ZNF367 MCM5 DNAJC9 EZH2 TMEM235 PXMP2 CDCA7 MCM6 HMGB2 HMGN2 UBE2T E2F8 NASP CENPH DHFR UNG MAB21L1 STMN1 LMNB1 LIG1 MACROH2A1 NUDT1 CDT1 TCF19 NCAPG CHEK1 FAM111B HMGA1 PAQR4 CCND3 PRKDC BRCA1 TFDP1 DONSON SET DEK ANP32B H2AZ1 RRM1 PFN1 MCM4 E2F1 SAE1 DBI DCTPP1 H1-1 DUT DNMT1 PCNA CENPM NRGN H2AC17 CDK1 MCM2 MYBL2 CCNE1 GMPS MCM3 SNRPA TUBB ATAD2 PRIM2 CDCA5 ALYREF WDR76 RFC2

Column: cd-23-0857_table_s4_suppst4.xlsx-B_F2-pB3_FU2_shared_ISG_MHCII
Genes (90): EPB42 MX1 GPR137B CCDC83 RBCK1 SH3BGRL3 JAK3 ACTB XAF1 FGD2 PTPN1 TSPAN33 CCR1 LIMK1 COTL1 IFITM2 RAC2 TLN1 ARHGEF3 FCRL4 CA3 ITGAX DDX60 SLC12A8 SEPTIN9 PPP1R16B PTPN6 HLA-DPB1 RAB31 GBP5 PSMB9 PTPN18 SP110 TRIM22 DTX3L ZEB2 ZBED2 ARHGAP9 GBP4 RESF1 TESC FGR SP100 CAPZB CD86 IL2RB PTPRC GBP1 UCP2 ARPC4 TYMP UBE2L6 TPM3 CD19 ADAR TAP1 DOK1 HCK SP140 EPSTI1 PARP9 S100A11 ZMIZ1 SAMD9L ARPC1B IFITM1 ITGB2 PFN1 STAMBPL1 MOB1A PML TMSB4X ARPC5 TRAFD1 MYL9 IFI30 GDI2 HAPLN3 PLAC8 RNF213 IFITM3 ZYX TNFRSF13B STAT1 DNAH17 GBP2 FOXS1 MYH9 CAPG OAS2

Column: cd-23-0857_table_s4_suppst4.xlsx-B_F2-pB4_FU2_unique
Genes (70): IFIT2 TAFA2 SLC7A5 MEFV IL1B IKZF2 JAML SPEF2 WDR74 TREM1 B3GNT5 CFD BAMBI FPR1 STEAP4 IL3RA SPACA6 FFAR2 G0S2 CXCL8 SPHK1 CSF3R IFITM3 MS4A6A FZD6 TNFRSF9 P2RY13 GNAQ THBD TEX14 P2RY2 CNOT2 MSRB3 LDLRAD4 SERPINF1 TMEM107 TBL1X TRPM2 N4BP2L1 S100A8 TMEM255B PTHLH NAMPT CMTM2 NPB MTCP1 CCDC122 PTGS2 PLCB1 CPLX1 EPHA2 S100A16 ADTRP S100A12 FPR2 SLC15A4 CALCRL OPN3 CHML S100A9 ROBO3 ADAMTSL5 CLEC7A MAN1A1 IL7R NFAM1 YPEL4 VSIG10 INHBC GAS2L1

Column: cd-23-0857_table_s4_suppst4.xlsx-B_F2-pB5_FU2_shared_HSP
Genes (94): HSPA1L SPINK2 FOSB HSPA1A RGS2 STIP1 UBC CLK1 IER5 KIAA1217 PNP PTGES3 AHSA1 DNAJB6 BAG3 DAPP1 ZFAND2A PPP1R15A NCAM1 FKBP4 HSPD1 TIMP1 JUN MRPL18 DEDD2 DNAJA1 ARFGEF3 GZF1 NEDD4L HSP90AB1 GLIS1 GPR15 SLC22A17 GLA MB21D2 TENT5C TSPYL2 HOMER3 HSP90AA1 ALDH2 MRPS6 HSPA6 BGLAP HSPA8 DNAJB1 HSPB1 TMEM176B CACYBP H3-3B RSRP1 PDE4B ID1 NR4A1 NR4A2 ATF3 FOSL2 CIRBP GPRC5D UBB SOD1 TMEM52B TIPARP SPATS2L DDIT4 SLC5A3 ANKRD37 NXPE4 SMOC1 DUSP1 RASGEF1B PABPC4 TSC22D3 HSPA1B TCP1 NKRF DNAJB4 DUSP5 CPD JMJD6 PAIP2B HMCES LMNA BCAS2 CHORDC1 HSPE1 PPP1R10 RAPGEF2 HSPH1 AMPD1 PRRG4 CSRNP1 LRIF1 SERPINH1 TNFRSF18

Column: cd-23-0857_table_s4_suppst4.xlsx-B_F2-contaminant
Genes (67): CHIT1 KLRC1 THBS1 CD8B ZNF695 POPDC2 PHEX BMERB1 DUSP4 CMTM1 CORIN CRTAM CIBAR1 TMEM200A OTULINL XCL1 MRC2 MAMLD1 BICDL1 BIVM PLK4 METTL1 GAS2L1 KLRK1 TNFSF14 CIMIP2B CORT CYBRD1 NBL1 MXRA7 HPR ARL9 PRF1 PRTFDC1 ASTL CXCL13 H3C8 GZMB ETV1 CD3D XCL2 NKG7 INPP4B LAG3 CD8A ZFYVE28 GZMH TIGIT MAP1B CD2 CARMIL3 LAIR2 NPTX1 TMED6 EI24 CCL5 NME8 CALCA ACP3 NDC1 ABLIM2 SCX MBOAT2 MS4A6A VCAM1 CHST3 BTN1A1

Column: cd-23-0857_table_s4_suppst4.xlsx-B_F2-pB7_FU2_unique
Genes (88): BSG DIRAS2 UBTD1 PLBD2 KLK14 LSP1 ASCL1 RGS10 FBN1 TVP23A TSPAN2 CTSZ SIGLEC6 ZYG11A NINJ1 IL2RB RAMP1 ASPNAT NPW LCP1 AFAP1L1 ORC6 CNOT12 IFITM10 AK4 SPTBN4 CILP2 CEND1 NPFF ST3GAL4 PLXND1 PTPRM ATP6V1F GPSM1 DACT3 ANXA11 SACK1D XKRX CXCL13 HSD3B7 TMCC3 CBY3 AGAP3 NACC1 NEURL2 ESPN IL1RN NTRK1 ZC3H12C IGSF3 CCR7 RASAL2 CHD4 ACP5 PAQR4 LGALS3 PEAK3 GALE C1S PRRX2 NCS1 CLSTN3 TSPO SOX4 GPR153 HMOX1 PDCD1 PPARG FABP5 PPM1E TMEM44 SRRM3 ENO3 FABP3 HNF1B DONSON TNFRSF1B PSORS1C1 GSN TRIM47 LRP3 MYL9 SLCO4C1 PLA2G7 GTF2IRD1 MACROH2A2 GPR161 CTSD

Column: cd-23-0857_table_s4_suppst4.xlsx-B_F2-pB8_FU2_unique_activated
Genes (88): KDM6B SEMA7A HSP90AB1 TRAF4 METTL21A MYC EGR2 WSB1 CD70 TNFSF9 ZFP36L1 KMT2E SDCBP BHLHE40 MAP3K8 CD83 SAMSN1 IL27 ICAM1 EMX1 DDX21 MCOLN2 PIKFYVE NFKBIZ CD80 MYO1E DDX3X JUNB RASGEF1B SH2B3 RCVRN NFE2L2 KLF10 SNX9 EGR3 RGS16 METRNL NFKBID TNFAIP3 LDLRAD4 RILPL2 NAB2 NFATC1 UBALD2 CCR7 HIVEP3 ZC3H12A PLEK NR4A2 FHDC1 SKIL PIM3 TNF ZBTB1 LTA CMTM6 ANKRD33B TSC22D2 CD40 BCL2A1 CD69 NFKB1 INA LITAF TRAF1 CHD1 GNG2 JUND DDX3Y SFPQ REL SLC25A33 NR4A3 PXDC1 KIF26B EBI3 CREM CCL22 TAMALIN NR4A1 RARA SPIB TLR3 DUSP2 DNAJA1 SERPINB9 DDX5 MARCKS

Column: cd-23-0857_table_s4_suppst4.xlsx-B_F2-contaminant_1
Genes (83): CD8B PRSS23 FYN DPP4 CD3E PTGER2 RCAN2 MCF2L2 TRAT1 TMEM275 CD6 TBX20 FRMPD3 SH3BGRL3 CST7 THEMIS NELL2 FYB1 EVA1C GRAP2 INPP4B VCAM1 PRUNE2 GNLY FLNA DOK2 HK3 NKG7 GZMM PPP2R2B CD3G GIMAP7 HAVCR2 SH2D1A CD2 PSTPIP1 CD3D ANXA1 PRF1 GZMB PTMS GIMAP6 FNDC10 DTHD1 CD7 GIMAP1 GZMH IL32 ST8SIA6 OLFM2 LAG3 SLA2 SIRPG SLC27A2 CD8A GPR171 CRTAM TIGIT APOBEC3H GLB1L2 KLRD1 SV2A CD244 XYLB CD5 PRKCQ CCL5 IFNG GIMAP5 FRMD4B ABCA2 GZMA ANKRD13B ALOX5AP GIMAP4 EOMES FGFBP2 PARD6G ANKS1B GZMK DHCR24 CD247 FASLG

Column: cd-23-0857_table_s4_suppst4.xlsx-B_F2-pB10_FU2_shared_proliferation
Genes (90): DCAF6 ASPM CDCA8 SMC4 TUBB2B NEK2 NUCKS1 MAD2L1 PLK1 H2AZ2 DEPDC1 KIF2C TUBB4B AICDA NCAPH CKAP2 KIF14 TUBB2A NUF2 TUBA1C RAD21 C12orf75 DLGAP5 TPX2 RUMY2 CEP55 KNSTRN CENPE CBR3 CCNA2 KIF11 ACY3 KIFC1 SAPCD2 ECT2 ARL6IP1 KIF18A MKI67 TTK DAAM1 PTTG1 KIF22 RCAN2 BIRC5 CDCA3 HJURP LHFPL6 PIF1 LBR TACC3 KIF23 CALM2 CDKN3 CKAP2L PRC1 RACGAP1 PARPBP SGPP1 CCNB1 ATP5MGL AURKA HMMR DEPDC1B AURKB HMGN2 KIF20B TOP2A CCNB2 NDC80 CENPA UBE2C CENPF ECHDC3 CDCA2 PSRC1 CDC20 KIF20A ARL11 SGO2 CFAP299 ARHGAP11A NUSAP1 HMGB2 JPT1 TROAP GTSE1 KPNA2 CKS1B ZNF850 CDCA7

Column: cd-23-0857_table_s4_suppst4.xlsx-B_F2-contaminant_2
Genes (72): C9orf153 CD3D CD3E DUSP16 CRADD CD7 CPXM1 CCR8 ITK SPN PTGFRN LRRC32 FYN STING1 SPOCK2 SH2D2A DYNLT4 FOXP3 FAM171B S100A4 CTLA4 TMCC2 F5 ZC3H12C CAMKV BCL11B NTRK1 GNA15 IL32 IL33R DNA2 RTKN2 LAIR2 SYNE4 TNFRSF9 CD177 ICOS CCL20 TBC1D4 FGF2 IL1A ZNF282 CXCR6 RIMS1 GATA3 PKD1L1 MAF BATF PCDHGA11 FRMD4B SIRPG KANK3 CD5 IL12RB2 TNFRSF18 CCR4 TTBK1 NMB GPR161 IKZF2 LAPTM4B IL2RA IL1R1 STIL TNFRSF8 TNFRSF4 LAYN CCDC74B CASS4 CD28 ZBED2 HLF

Column: cd-23-0857_table_s4_suppst4.xlsx-B_F2-pB12_FU2_shared_JUN_FOS
Genes (73): NFKBIZ MXD1 SNAI1 H2BC12 CDKN1C NRARP H2BC18 RGS1 JUNB RND1 SOCS1 IER2 ZNF296 RSRP1 NFKBIA NXF1 HBEGF HSPA1A APOF EFNB2 BTG2 NPPC DUSP2 UBB SLC38A2 SRSF2 HEXIM1 TLX2 MYLIP ZFAND2A THSD7A EIF4A3 IER3 SERTAD1 SRSF7 RASD1 SPAG17 CMKLR2 DNAJB1 FOSB HSPB1 GADD45G FOXJ1 IFRD1 VWC2 INTS6 UBE2S GADD45B HSPA2 HSPA1L TUBB4B PPP1R15A H3-3B SERPINE1 CITED2 ZNF844 JUN ID1 DUSP1 POU3F1 FOS KLF2 ARL4D ID2 HSPA1B IER5L EPS8 PLK2 SOD2 H2AX DLL4 EGR1 ATF3

Column: cd-23-0857_table_s4_suppst4.xlsx-B_F2-pB13_FU2_unique
Genes (68): PRC1 CCND2 KIF11 NRG4 FGF7 NFXL1 MTARC1 SOX2 PHF19 E2F8 FOXM1 OIP5 TERT LRRC59 KIF15 NLRP11 SHOX2 MEIS2 TRIM45 POLQ CCDC150 FANCI C17orf78 DCTN1 FAM174B DNAI7 UBE2G1 STON2 CENPO LIN7A PLK4 FAM194C CENPP LIN9 USP54 P2RY6 CHEK1 EXO1 CENPE ERCC6L OSBP2 H2BC14 CRYBB2 DIAPH3 CELSR2 CSF2RB CFAP44 MELK H3C3 SHCBP1 MNS1 H4C2 KIF14 KIFC1 MCM10 DCHS1 NES KCNA3 PLA2R1 LMNB2 WDR62 H3C8 SPC24 MYO18A FASN NXPE3 NDC1 OR52I1

Column: cd-23-0857_table_s4_suppst4.xlsx-B_F2-pB14_FU2_shared
Genes (95): MEF2C SUSD3 TRIM55 CD74 LCP1 CYB561A3 HLA-DMB EPS15 SLC1A1 PFKFB3 BACH2 NCF1 CSK AFF2 MS4A1 SKAP2 CORO1A TMEM123 PRAG1 KCNK12 MBD4 CD79B LMO2 LTB STAC3 DTX1 EVL PAG1 TCL1A SUGCT HTR3A RFTN1 GGA2 HMGN1 ITGB2 IRF8 CCDC195 HLA-DRB5 HLA-DPA1 BCL11A NAPSA ARHGDIB HRK TMEM156 RHOH HLA-DMA HLA-DRB1 AICDA STX7 DBNDD1 TERF2IP LPP AMFR CA12 SMIM14 SPI1 VNN2 DCAF12 CD52 CD22 UCP2 PTPRCAP NCOA3 ST8SIA5 BASP1 MARCKSL1 CD86 PXDN BCL7A SWAP70 TCEA1 LIMD2 CLEC2D ACTB FAM170B SERPINA9 MYO1E CAMK1 ZFP36L1 CD180 DEF8 LAT2 GPR18 IRAG2 ACTR3 ELL3 SERF2 BCAS4 HLA-DQA2 OGG1 NEIL1 CD53 MYBL1 ARPC3 LAPTM5

Column: cd-23-0857_table_s4_suppst4.xlsx-B_F2-contaminant_3
Genes (69): ZWINT PLA2G2C LCP2 SIRPG GJB6 LAYN GZMM FYB1 CD5 KIF15 LCK GALM CD7 F5 NEIL3 OLFM2 ZNRF1 STING1 HES4 MICAL2 CD4 HPSE AFAP1 CD3E OMG CD3D ABRACL CD2 CD28 RUMY1 WNK2 CDCA4 CD3G CD247 TUBB ADGRE1 TK1 IL32 PKM RUMY3 IL12RB2 TYMS PRG4 ICOS IKZF4 H2AC13 BAX IL1R2 CTLA4 CCR8 FOXP3 SDC4 MAF GARIN2 ENO1 CHRNA6 IL2RA TOX2 PHLDA3 PIR H1-4 BATF MACROH2A2 CEBPA RBPJL SH2D2A LDHC LAT RTKN2

Column: cd-23-0857_table_s4_suppst4.xlsx-B_F2-contaminant_4
Genes (98): EEF1D DNAJC4 YIPF2 HEXB OST4 ERLEC1 NAXE GABARAP ALKBH7 RPS27L FKBP2 NUCB2 TMEM59 ICAM2 B2M KCNN3 PAIP2B GNPTG SDC1 TMEM147 SELENOM TAPBPL CHID1 TMBIM6 TMEM238 TECR MGST3 TMEM258 CD59 NDUFB11 TXNDC5 ICAM3 KRTCAP2 QPRT PRDX4 CTHRC1 MZB1 PLTP TIMP1 NAGLU DPM3 ITM2B IFNAR2 ARSA FCRL5 CUTA LMAN2 RABAC1 DPP7 CHPF PECAM1 ERGIC3 NENF SMPDL3B TMEM208 GAS6 BSCL2 SSR4 FTL A1BG NME4 JCHAIN LIME1 MDK TMEM205 CYBA JSRP1 SCNN1B SPAG4 PHPT1 ATRAID LAMP2 TM9SF1 DERL3 FCGRT XBP1 ITM2C SPCS1 LY96 SPCS2 PLPP5 SURF1 SEC11C FKBP11 SIL1 NPC2 LMTK3 CNPY2 BSG VSIR CERCAM TCN2 SEC62 IGFLR1 TXNDC15 KDELR1 VKORC1 CD63

Column: cd-23-0857_table_s4_suppst4.xlsx-B_F2-pB17_FU2_unique
Genes (73): CIDEC FADS2 KATNAL2 RGS13 HMGCR MKI67 ZNF318 ATAD2 FBXO43 CENPP H4C13 CACNA1B H4C8 H1-5 DNA2 BCL11A EXPH5 FERMT3 CFAP73 LMO2 ZNF730 AKAP3 RAPGEF5 H2BC9 CBX5 FAT1 FKBP15 TCL1A MEF2B SLC13A4 FADS1 HMGCS1 MAST2 H4C1 TICRR NCAPD2 PCP2 H2BC11 BPTF NHSL1 IKBKE GJD4 PLS3 GALNT14 H4C4 BIK RUNDC3B H2AC11 USP22 EEPD1 AICDA IQGAP3 H2BC3 MME HAUS5 H2BC14 MSH2 EZH2 LCP1 FHL2 H2AC14 S1PR2 H3C2 ASB13 HIVEP3 SQLE MAG MYO10 TXNDC16 H4C3 H1-6 IRAG2 TBC1D1

Column: cd-23-0857_table_s4_suppst4.xlsx-B_F2-pB18_FU2_shared_NFkB
Genes (90): LGALSL NFKBIA ARF4 CSRNP1 VIM PNP TSC22D3 C11orf96 TPM4 BCAR3 ZNF165 FOSB AHNAK IFRD1 TRAF1 EIF4E ZNF331 HMCES GPR3 BACH1 CD55 CDKN1A NEU1 RGCC TRIB1 MAFF NFKB1 APOBEC3B RAB1A PDE4B ZFP36 YPEL5 RRAD EIF1 PLAUR CHAC1 PPP1R10 PSAP SLAMF1 UBC TNFRSF12A MCL1 DUSP5 RRP12 TNFRSF18 SERPINB9 CTSZ CEBPB IL6R FOSL1 MYADM ZNF250 DDIT4 LMNA TMEM156 TUBA1C MKNK2 SQSTM1 MAP2K3 LPXN AEN NINJ1 ANKRD28 TRPV3 FAAH2 GABARAPL1 PPP1R15A DNAJB9 ICAM1 JUND EZR PLK3 TAGLN2 AQP3 UBE2H GADD45A STX11 C16orf54 ODAPH MGAT2 ARID5B CYRIA GLA KLF6 TNFAIP3 DDX5 HOXB6 ANXA2 PELI1 BHLHA15

Column: cd-23-0857_table_s4_suppst4.xlsx-B_F2-pB19_FU2_FU1_histones
Genes (71): SPRY4 CENPI CRACD H1-4 ECT2 H1-2 H2BC17 H3C4 SPAG5 H2AC4 LANCL3 H2AC21 TOP2A POLQ H2AC15 RRM2 RPH3A ALDH3B2 H2AC11 H3C2 CSPG5 H3C7 SOX9 H1-5 SGO1 SPC25 H2AC8 DNAH10 TEDC2 NTN1 H3C8 CDCA5 H2AC20 OR5B21 H2AC12 KNL1 ANKRD23 FAM111A H1-3 NUSAP1 KIF11 KCNC1 TUBA1B CIBAR2 SHCBP1 H2BC18 H4C6 MND1 EFNA2 CKAP5 TOMM20L E2F7 H3C12 TEX38 H2AC16 H4C3 H2AC13 H4C4 MKI67 RPEL1 KIF24 ERC2 H3C3 TMPO MBOAT2 H3C10 H2BC3 MYLK2 APOBEC4 PARP2 CDK1

Column: cd-23-0857_table_s4_suppst4.xlsx-B_F2-pB20_FU2_unique
Genes (82): TACSTD2 FAT1 DOCK5 RAMP1 TRIM29 TEAD1 CACNA1D KLF5 TNFRSF21 SGMS2 PIK3C2G TMEM51 SMOC2 OPLAH PCSK5 NHERF4 CASKIN2 LGALS4 ELF3 EPHA10 ASAH2 BARX2 CXCL3 MUC17 REG1A TM4SF5 RIPK4 MARVELD3 LAMA3 EPHA2 PLXNB1 DDC OVOL1 MUC3A MYO1A TCF7L2 PTPRF OXER1 PKDCC BNIP5 EPHB2 VIL1 EXOC3L4 NR0B2 GPRC5A TRIM15 CLDN4 PXT1 ARL14 HSD11B2 ACHE TRIM31 TMEM171 BAIAP2L2 GPT GDF15 PDE10A KRT8 SPIRE2 TM4SF20 CLDN7 KRT19 CHRNA7 FBLIM1 DDAH1 TBX3 SEMA6A CCL25 ANKRD22 TIMP3 PARD3B MICALL2 ELOVL7 HSD17B2 LURAP1L TGFA TMPRSS4 SFN SULT1E1 LAMB3 RNF43 GREB1L

Column: cd-23-0857_table_s4_suppst4.xlsx-B_F2-pB21_FU2_shared_on-tx
Genes (98): PPA1 PSMB2 STOML2 NDUFAB1 ATP5PF CCT7 NME2 PDCD5 RPL23A UQCRH TXN TRIP13 PDIA6 RPS17 ATP5PO CYC1 ATP5MC1 YIF1B TUFM EIF5A NME1 NPM1 MRPL58 PSME2 PPIB RPS7 RPL22L1 MRPS34 NDUFB8 RPS24 PPIA MDH2 NDUFS6 PSMB6 SNRPB ATP5PB COX8A PSMA5 HSD17B10 RPL7A GADD45GIP1 GNG5 MYDGF HMGB3 NDUFS5 PSMA2 RPL37A TPI1 SEC61G RPS16 EIF4A1 RAN TIMM8B TRAP1 RPL27 PARK7 AURKAIP1 ENO1 GAPDH ATP5F1A TIMM13 MIF PRMT1 RANBP1 PHB1 RPL35 EBNA1BP2 LDHB GPI MTDH NDUFS7 C1QBP MRPL12 COX6A1 COPE PRELID1 SERBP1 RPS2 LDHA SUB1 NDUFV2 SRM GGH CCT2 BOLA3 CHCHD2 ATP5MF ATP5F1B COX6B1 ATP5MC3 PSMB3 RPL7 CYCS NHP2 RPL15 COX7B CD320 RPS6

Column: cd-23-0857_table_s4_suppst4.xlsx-B_F2-pB22_FU2_shared_plasma_cells
Genes (88): F12 TXNDC11 MYL2 TPM4 KLF13 FNDC3B ICAM2 BCL2L11 EAF2 UBE2J1 MAPKAPK2 JTB TENT5C FBXW7 EHMT1 BMP6 JCHAIN IL2RG RRBP1 ELL2 CTSH PIM2 ANKRD28 CD38 PRR7 SOCS3 UAP1 TIMP2 TXNDC5 LAMP5 PRSS21 IRF1 ATP5IF1 GYPC P2RX1 RPL22L1 WNT10A CCR10 CMTM7 MAGED1 ISCU CHST12 SPCS1 NLRP7 GLCCI1 TAPBPL TPST2 ERGIC3 FKBP11 STAP1 NFE2L3 GSTP1 GSTM2 SPCS3 SAT1 SEC62 SRGN IFNAR2 ZBP1 ITM2A PRDM1 LAMP2 HPGD GNAS LDLR PHPT1 MZB1 POU2AF1 TAFA5 MB21D2 QPCT ITGA8 ANKRD37 NFIL3 TNFRSF17 ABHD14A CYTIP CABLES1 BTG2 XBP1 CD59 DUSP5 ITM2C ITGB7 PLEKHH3 GLDC RAB30 ATRAID

Column: cd-23-0857_table_s4_suppst4.xlsx-B_F2-pB23_FU2_shared
Genes (94): PHGDH TMED5 FICD B9D1 ARF4 PDIA6 OSTC LRRC59 P4HB GFPT1 WARS1 HYOU1 SND1 PDIA4 CKAP4 HAX1 SEC24D DNAJC3 ATF5 SHMT2 EIF2AK3 NUCB2 PPIB KCNK6 DNAJB9 SSR2 STT3A CDK2AP2 GMPPB SLC3A2 CANX CALR KDELR2 EEF2 OS9 HDLBP SLC1A4 PREB SYVN1 TMEM39A MANF UBE2J1 HSPA13 PCK2 NT5DC2 UFM1 RTN3 MEI1 SELENOS XPOT HERPUD1 HM13 EDEM1 SLC1A5 CHPF AARS1 SERP1 ALDH1L2 MAN1A1 TENT5C SLC38A10 RPN1 SEC23B DDOST GOLGB1 SEL1L SRPRA PDIA3 VCP PSAT1 DNAJB11 MTHFD2 UBXN4 PABPC4 GORASP2 FTSJ1 HSP90B1 SRP54 ARFGAP3 SLC17A9 MBNL2 ISG20 ARCN1 ARMCX3 AHNAK SDF2L1 CCPG1 COPG1 MGAT2 DERL2 SELENOK DSTN HSPA5 CRELD2
